Paper: PMC5034271
Source: Rummagene, which extracts columns of genes from supplementary tables. Genes are given as human symbols even where the study used another organism, and not in the table's order.

Column: srep33924.nxml--Unnamed_0
Caption: components were normally expressed and did not seem rate-limiting for differentiation into pre-BII cells (**Table 1**)  Gene expression profiling of fetal and pediatric precursor-B cellsMean fetustranscription factors / B-cell commitmentID2EBF1PAX5HEB (TCF12)PU.1 (Spi1)Foxo1IRF4IRF8IKZF1 (Ikaros)IKZF2 (Helios)IKZF3 (Aiolos)V(D)J/DNA repairRAG2XRCC5 (Ku80)XRCC6 (Ku70)DNA-PKcs (PRKDC)Artemis (DCLRE1C)XRCC4XLF (NHEJ1)LIG4TdT (DNTT)pol λpol μATMMRE11ANBS (NBN)Rad50pre-BCR signalingCD19CD34CD10CD79ACD79BVPREB1λ14.1 (IGLL5)BTKSYKBLNKIGHG1IGKCIL2RGproliferation/survivalIL7RαLEF1STAT5ASTAT5BJAK1JAK2JAK3TYK2FLT3c-KIT
Genes (28): TYK2, JAK3, IRF8, CD79B, BLNK, CD19, CD79A, STAT5B, IL2RG, CD34, PAX5, BTK, RAG2, EBF1, LEF1, MRE11, LIG4, VPREB1, FLT3, IRF4, ID2, STAT5A, JAK2, MME, SYK, ATM, XRCC4, JAK1
